Paper: PMC9251535
Gene lists read by software from the paper's tables and supplementary files (Rummagene). Names were converted to human gene symbols, whatever the organism studied; row order is not kept.

Column: LSA-2022-01446_TableS3.xlsx-ST3-Gene
Genes (37): ACACA AIRIM CBX1 CCNL1 CDC27 CDCA8 CHERP COQ5 CPAMD8 DDA1 DDX52 EED EFTUD2 GMPS GNL2 GOSR2 HAUS6 HAUS8 HNF1B KANSL1 KPNB1 MEAF6 MED26 MRPL10 MRPL34 MYC NPEPPS PAX8 RPL18A RRAGA SH3PXD2A SKAP1 SMC2 SP2 SURF6 TMEM258 UBE2Z

Column: LSA-2022-01446_TableS6.xlsx-ST6-Super-enhancer_associated_TFs
Genes (400): AEBP1 AHDC1 AKAP8 AKNA ANKZF1 ARID1A ARID1B ARID2 ARID3A ARID5A ARID5B ATF4 BAZ2A BAZ2B BCL11A BCL6 BCL6B BHLHE40 BHLHE41 BRF2 CAMTA1 CAMTA2 CASZ1 CBX2 CDX2 CEBPB CEBPD CENPA CENPB CIC CREB3 CREB3L1 CREB3L3 CREB3L4 CSRNP1 CUX1 CXXC5 DBP DDIT3 DEAF1 DLX3 DMRTB1 DMRTC2 DNMT1 DOT1L DPF1 DRAP1 E2F2 EGR1 EHF ELF1 ELF2 ELF3 ELF4 ELK4 EMX2 EPAS1 ERF ESR1 ESRRA ETS1 ETS2 ETV3 ETV3L ETV4 ETV6 EVX2 FIZ1 FLYWCH1 FOS FOSB FOSL1 FOSL2 FOXA1 FOXA2 FOXA3 FOXC1 FOXH1 FOXJ1 FOXK1 FOXK2 FOXO1 FOXO3 FOXP1 FOXQ1 FOXR1 GATA2 GATA4 GATA6 GATAD2A GATAD2B GLI4 GLIS2 GLIS3 GMEB2 GPBP1 GRHL2 GTF2I GTF2IRD1 GZF1 HES1 HES2 HES4 HES5 HES6 HES7 HIC1 HIF1A HIVEP1 HIVEP2 HIVEP3 HMG20A HMGA1 HNF1A HNF1B HOXA1 HOXA2 HOXA3 HOXA4 HOXA5 HOXA6 HOXA7 HOXA9 HOXB1 HOXB2 HOXB3 HOXB4 HOXB5 HOXB6 HOXB7 HOXB8 HOXB9 HOXC10 HOXC11 HOXC12 HOXC4 HOXC6 HOXC8 HOXC9 HOXD1 HOXD10 HOXD11 HOXD12 HOXD13 HOXD3 HOXD4 HOXD8 HOXD9 HSF5 ID1 ID2 ID3 IKZF2 IRF1 IRF2 IRF3 IRF7 IRF8 IRX3 IRX5 JRK JRKL JUN JUNB JUND KCMF1 KDM2A KDM2B KLF10 KLF11 KLF13 KLF16 KLF2 KLF3 KLF5 KLF6 KLF7 KLF9 LYL1 MAFF MAFG MAFK MAX MAZ MBD6 MBNL2 MECOM MEF2A MEF2D MEIS1 MESP1 MESP2 MLX MLXIP MNT MNX1 MXI1 MYC MYPOP MZF1 NACC2 NAIF1 NEUROD2 NFATC4 NFE2L2 NFE2L3 NFIA NFIB NFIC NFIL3 NFIX NFX1 NR1D1 NR2E3 NR2F2 NR2F6 NR4A1 NR4A2 OVOL1 PA2G4 PATZ1 PAX8 PBX1 PBX2 PCGF2 PDX1 PHOX2A PKNOX1 PLAGL2 POU2F3 POU3F1 POU5F1 PPARA PRDM16 PRR12 PRRX2 PURA RARA RARG RAX2 RBPJL RCOR1 RCOR2 RELA REPIN1 RERE RFX1 RFX2 RFX3 RREB1 RUNX1 RXRA SALL1 SALL4 SETDB1 SGSM2 SIX5 SKI SLC2A4RG SMAD3 SNAI1 SNAI3 SNAPC2 SOX12 SOX13 SOX17 SOX18 SOX4 SOX9 SP1 SP100 SP2 SP3 SP7 SPDEF SPEN SPI1 SPZ1 SRCAP SREBF1 SRF STAT3 STAT6 TAL1 TBX2 TBX4 TBX6 TCF3 TCF7L1 TCF7L2 TCFL5 TEAD1 TEAD3 TEF TET3 TFAP2A TFAP4 TFCP2L1 TFEB TGIF1 THAP3 THRA TIGD3 TIGD5 TMF1 TSC22D1 TSC22D2 TSC22D3 TSHZ1 UBTF USF1 USF2 VDR VEZF1 VSX1 WT1 XBP1 YBX2 ZBTB1 ZBTB12 ZBTB16 ZBTB22 ZBTB25 ZBTB38 ZBTB4 ZBTB45 ZBTB46 ZBTB48 ZBTB7A ZBTB7B ZBTB7C ZEB2 ZFHX3 ZFP1 ZFP41 ZFP62 ZFPM1 ZGPAT ZHX3 ZIC2 ZIC5 ZKSCAN1 ZNF114 ZNF146 ZNF205 ZNF213 ZNF217 ZNF22 ZNF250 ZNF251 ZNF276 ZNF283 ZNF296 ZNF319 ZNF320 ZNF34 ZNF385A ZNF395 ZNF414 ZNF428 ZNF444 ZNF468 ZNF469 ZNF503 ZNF511 ZNF516 ZNF517 ZNF524 ZNF526 ZNF541 ZNF552 ZNF565 ZNF575 ZNF580 ZNF581 ZNF586 ZNF587 ZNF598 ZNF608 ZNF628 ZNF646 ZNF668 ZNF689 ZNF696 ZNF7 ZNF707 ZNF710 ZNF740 ZNF750 ZNF774 ZNF775 ZNF776 ZNF778 ZNF784 ZNF787 ZNF792 ZNF816 ZNF865 ZSCAN10 ZSCAN21

Column: LSA-2022-01446.nxml--Unnamed_0
Caption: −1 and SP1, MECOM, and CEBPB (average essentiality scores ≤ −0.3) (Fig 5C and **Table 1**)  Average essentiality scores for Nexus TFs across epithelial ovarian cancer cell linesTFEGR1RREB1SP1ATF4HIF1AMECOMMEIS1VDRIRF2MAXPAX8CEBPBIRF1MZF1RFX1SRFAR
Genes (18): AR ATF4 CEBPB EGR1 HIF1A IRF1 IRF2 MAX MECOM MEIS1 MZF1 PAX8 RFX1 RREB1 SP1 SRF TF VDR

Column: LSA-2022-01446_TableS4.xlsx-ST4-ensembl_gene_id; LSA-2022-01446_TableS4.xlsx-ST4-external_gene_name
Genes (28): ACOXL BEST1 BNC2 CACFD1 COL17A1 DDX31 EED FADS2 GSTO1 GSTO2 HAUS6 HOXD1 HOXD10 HOXD11 HOXD12 HOXD13 HOXD3 HOXD4 MYC MYRF PRSS23 RRAGA SH3PXD2A SLK SMC2 SURF6 TMEM258 ZFPM2

Column: LSA-2022-01446_TableS9.xlsx-ST9-TF
Genes (16): ATF4 CEBPB EGR1 HIF1A IRF1 IRF2 MAX MECOM MEIS1 MZF1 PAX8 RFX1 RREB1 SP1 SRF VDR

Column: LSA-2022-01446_TableS7.xlsx-ST7-TF
Genes (271): AEBP1 AHDC1 AKAP8 AKNA ANKZF1 ARID1A ARID1B ARID5A ARID5B ATF4 BAZ2A BCL11A BCL6 BCL6B BHLHE40 BHLHE41 BRF2 CAMTA2 CASZ1 CBX2 CEBPB CEBPD CENPB CIC CREB3L1 CREB3L4 CXXC5 DBP DDIT3 DNMT1 DOT1L DPF1 EGR1 EHF ELF2 ELF3 ELK4 EPAS1 ERF ESR1 ESRRA ETS2 ETV3 ETV3L ETV4 ETV6 FLYWCH1 FOS FOSB FOSL2 FOXJ1 FOXK1 FOXK2 FOXO1 FOXO3 FOXP1 FOXQ1 FOXR1 GATA2 GATA4 GATAD2A GLIS2 GLIS3 GMEB2 GRHL2 GTF2I GTF2IRD1 GZF1 HES1 HES4 HES6 HES7 HIC1 HIF1A HIVEP2 HMG20A HMGA1 HNF1A HNF1B HOXB1 HOXB2 HOXB4 HOXB6 HOXB7 HOXB9 HOXC10 HOXC11 HOXC4 HOXC6 HOXC8 HOXC9 HOXD1 HOXD10 HOXD11 HOXD12 HOXD13 HOXD3 HOXD4 HOXD8 HOXD9 ID2 IRF1 IRF2 IRF3 JRKL JUN JUNB JUND KCMF1 KDM2A KLF10 KLF11 KLF13 KLF16 KLF2 KLF3 KLF5 KLF6 KLF9 LYL1 MAFF MAFG MAFK MAX MBD6 MECOM MEF2A MEF2D MEIS1 MESP2 MLX MLXIP MNT MXI1 MYC MZF1 NAIF1 NFE2L2 NFIB NFIC NFIX NFX1 NR2F2 NR2F6 NR4A1 NR4A2 OVOL1 PA2G4 PATZ1 PAX8 PBX2 PCGF2 POU2F3 POU5F1 PRDM16 PRR12 PRRX2 PURA RARA RARG RBPJL RCOR1 RELA RERE RFX1 RREB1 RUNX1 RXRA SETDB1 SGSM2 SIX5 SKI SLC2A4RG SMAD3 SNAI1 SNAI3 SOX12 SOX13 SOX17 SOX4 SOX9 SP1 SP2 SP3 SP7 SPEN SPI1 SRCAP SREBF1 SRF STAT3 STAT6 TAL1 TBX6 TCF3 TCF7L2 TEAD3 TEF TFAP2A TFEB TGIF1 THAP3 TIGD3 TMF1 TSC22D1 TSC22D2 UBTF USF1 VDR VEZF1 VSX1 WT1 XBP1 YBX2 ZBTB1 ZBTB12 ZBTB16 ZBTB25 ZBTB38 ZBTB4 ZBTB45 ZBTB46 ZBTB48 ZBTB7A ZBTB7B ZBTB7C ZEB2 ZFHX3 ZFP62 ZFPM1 ZGPAT ZHX3 ZKSCAN1 ZNF114 ZNF146 ZNF205 ZNF213 ZNF217 ZNF22 ZNF283 ZNF296 ZNF414 ZNF428 ZNF444 ZNF469 ZNF503 ZNF516 ZNF526 ZNF541 ZNF552 ZNF565 ZNF575 ZNF586 ZNF587 ZNF598 ZNF628 ZNF646 ZNF668 ZNF689 ZNF696 ZNF707 ZNF710 ZNF740 ZNF750 ZNF774 ZNF775 ZNF776 ZNF778 ZNF792 ZNF816 ZSCAN21

Column: LSA-2022-01446_TableS8.xlsx-ST8-ensembl_gene_id
Genes (184): ACTR1A AHR ALX1 ALX4 AR ARNT ATF1 ATF2 ATF3 ATF4 ATF6 BACH1 BACH2 BPTF CCDC6 CDC5L CDX2 CEBPA CEBPB CREB1 CRX CUX1 CYP27B1 DBP DDIT3 DR1 E2F1 E4F1 EGR1 EGR2 EGR3 EGR4 ELF1 EN1 EP300 ESR1 ETS1 ETS2 ETV4 FOXA2 FOXC1 FOXD1 FOXD3 FOXF2 FOXI1 FOXJ1 FOXJ2 FOXL1 FOXM1 FOXN1 FOXO1 FOXO3 FOXO4 FOXQ1 GABPA GATA1 GATA2 GATA3 GATA4 GATA6 GFI1 GTF2A1 GTF3A HERPUD1 HIF1A HLF HMGA1 HMX1 HNF1A HNF4A HOXA4 HSF1 HSF2 IKZF1 IL6 IRF1 IRF2 IRF7 IRF8 JUN KCNH4 KCNN4 KLF12 LEF1 LHX3 MAF MAX MAZ MECOM MEF2A MEIS1 MSX1 MTF1 MYB MYC MYCN MYOD1 MZF1 NF1 NFE2 NFE2L1 NFIL3 NHLH1 NKX2-1 NKX3-1 NR1H4 NR1I2 NR3C1 NRF1 ONECUT1 OR5I1 PATZ1 PAX2 PAX3 PAX4 PAX5 PAX6 PAX8 PBX1 PDX1 PGR PITX2 PLAU PLXNA2 POSTN POU1F1 POU2F1 POU3F2 POU6F1 PPARA PPARG PSG1 REPIN1 REST RFX1 RPS8 RREB1 RUNX1 SF1 SMAD3 SMAD4 SOAT1 SOX5 SOX9 SP3 SPZ1 SREBF1 SRF STAT1 STAT3 STAT4 STAT5A STAT5B STAT6 TBP TCF12 TCF3 TCF4 TEAD2 TEF TELO2 TFCP2 TGIF1 TLX2 TNFRSF10A TNFRSF25 TP53 TRIM63 TTF1 UBP1 USF1 USF2 USP7 VSX2 XBP1 YY1 ZBTB14 ZBTB18 ZBTB6 ZEB1 ZIC1 ZIC2 ZIC3 ZNF384

Column: LSA-2022-01446_TableS8.xlsx-ST8-TF
Genes (170): ACTR1A AHR ALX1 ALX4 AR ARNT ATF1 ATF3 ATF4 ATF6 BACH1 BACH2 BPTF CCDC6 CDC5L CDX2 CEBPA CEBPB CREB1 CRX DBP DDIT3 DR1 E2F1 E4F1 EGR1 EGR2 EGR3 EGR4 ELF1 ELK1 EN1 EP300 ESR1 ETS1 ETS2 ETV4 FOXA2 FOXC1 FOXD1 FOXD3 FOXF2 FOXI1 FOXJ1 FOXJ2 FOXL1 FOXM1 FOXN1 FOXO1 FOXO3 FOXO4 FOXQ1 GATA1 GATA2 GATA3 GATA4 GATA6 GFI1 GTF2A1 GTF3A HIF1A HLF HMGA1 HMX1 HNF1A HNF4A HOXA4 HSF1 HSF2 IKZF1 IL6 IRF1 IRF2 IRF7 IRF8 JUN KLF12 LEF1 LHX3 MAF MAX MAZ MECOM MEF2A MEIS1 MSX1 MTF1 MYB MYC MYCN MYOD1 MZF1 NF1 NFE2 NFE2L1 NFIL3 NKX2-1 NKX3-1 NR1H4 NR1I2 NRF1 ONECUT1 PATZ1 PAX2 PAX3 PAX4 PAX5 PAX6 PAX8 PBX1 PDX1 PGR PITX2 PLXNA2 POSTN POU1F1 POU2F1 POU3F2 POU6F1 PPARA PPARG REPIN1 REST RFX1 RPS8 RREB1 RUNX1 SF1 SMAD3 SMAD4 SOAT1 SOX5 SOX9 SP1 SP3 SPZ1 SREBF1 SRF STAT1 STAT3 STAT4 STAT5A STAT5B STAT6 TBP TCF12 TCF3 TCF4 TEAD2 TEF TELO2 TLX2 TNFRSF10A TNFRSF25 TP53 TRIM63 TTF1 USF2 USP7 VDR VSX2 XBP1 YY1 ZBTB14 ZBTB6 ZEB1 ZIC1 ZIC2 ZIC3 ZNF384
